Gene lists read by software from the paper's tables and supplementary files (Rummagene). Names were converted to human gene symbols, whatever the organism studied; row order is not kept.

Genes (165): SOX9, ZMYND11, GRIN2B, IFT38, ADA2, CDK13, ASXL1, TBC1D23, ATN1, ACTG2, GABRA1, KAT6B, HNF4A, SCN1A, PIGN, KMT2D, RET, FDXR, CTSA, SLC19A3, PEPD, ALPK3, AGL, DDR2, MYO7A, BRAF, MAF, SAMHD1, EHMT1, ANK1, TBX3, SCNN1B, EBF3, PMM2, CTNNB1, SPART, COL10A1, CAMK4, EFL1, BTK, LMNA, TBCK, F13A1, SHH, PUF60, CCN6, TSHR, BTD, AHDC1, CHAMP1, PACS1, MED13L, B3GLCT, DHX30, GRM1, ARID1B, PTPN11, YWHAG, PYCR2, PTEN, NAA15, SON, TP53, IFT172, SDHA, TBXAS1, AIRE, TCOF1, SYNGAP1, IL12RB1, TUBB3, TWNK, GNAS, RAC1, SMC1A, DDX3X, EGFR, PEX26, SLC12A2, ABCD1, PLA2G4A, FOXP2, RAB11B, UNC80, CDKL5, WT1, ALG13, MYH10, REST, WDR45, CYP17A1, CDK10, RYR1, ARX, POMT1, AUTS2, ARID2, ATP1A3, WFS1, PURA, ADSS1, WDR26, SPTA1, PMPCA, SUFU, AIFM1, NPC1, COL4A1, TMEM87B, C3AR1, G6PD, AQP4, PHIP, ANKRD11, STRC, PRRT2, TAF1, MECP2, EP300, WWOX, KCNN4, PPP3CA, KAT6A, PAX6, NSD1, FGD1, IQSEC2, SLC1A4, KMT2A, HGF, SMARCA2, ASXL3, SPG11, COL7A1, SMARCA4, COL18A1, NPR3, MRPS34, SCN8A, LIPT2, TWIST1, MAN2B1, MEN1, SNAP25, BRCA1, HNRNPH2, MMUT, APTX, OPA3, PEX1, CACNA1C, HBB, ATRX, BICD2, EIF2AK4, DCAF17, MYH9, NPHS2, DDX11, KCNK9, NR2F1, TMEM231, CAPN5, F8, VARS1
Column: mmc2.xlsx-Table_S1-True_Gene

Paper: PMC11480789
